Gene lists read by software from the paper's tables and supplementary files (Rummagene). Names were converted to human gene symbols, whatever the organism studied; row order is not kept.

Genes (1152): AAMP AASDHPPT AATF ABCD3 ABCF1 ABCF2 ABT1 ACACA ACAD11 ACOT9 ACTA1 ACTG1 ACTL6A ADAR ADD1 ADD3 AFF4 AFG2B AGAP3 AGK AGTPBP1 AIFM1 AKAP8 AKAP8L ALKBH5 ALYREF ANKHD1 ANKZF1 AP1AR AP1B1 AP2A1 AP2A2 AP2B1 AP2M1 AP3B1 AP3D1 AP3S1 APOBEC3C APTX ARF5 ARHGAP19 ARHGEF2 ARID1A ARID1B ARID2 ARMCX3 ASCC1 ASCC2 ASCC3 ASPH ASTE1 ATAD3A ATAD3B ATP1A1 ATP5F1A ATP5F1B ATP5F1C ATP5PO B3GALT6 BAIAP2L1 BAZ1A BBX BCAS2 BCKDHA BCL7C BLM BMS1 BOLA2 BOP1 BRI3BP BRIX1 BTBD1 BTBD2 BTF3 BUB3 BYSL C11orf98 C1D C1orf35 C8orf33 CAAP1 CAMSAP3 CANX CAPRIN1 CBX3 CBX4 CC2D1A CCDC137 CCDC146 CCDC59 CCDC8 CCDC86 CCNB1 CCNK CCNT1 CCP110 CCT2 CCT3 CCT4 CD2BP2 CDC16 CDC20 CDC27 CDC5L CDC7 CDC73 CDK1 CDK11A CDK12 CDK9 CDKN2A CDSN CEBPZ CENPU CEP170 CFL1 CGGBP1 CHD1 CHD4 CHERP CHLSN CHTF18 CHTOP CIRBP CIZ1 CKAP2 CKAP4 CKAP5 CLASP1 CLASP2 CLIP2 CLOCK CLPB CMAS CMSS1 CMTR1 CNP COL1A1 COPA COPE CPSF1 CPSF6 CPSF7 CSDE1 CSNK1A1 CSNK1E CSTA CTCF CTNND1 CTR9 CUL1 CUL3 CWF19L1 CYFIP2 CYP24A1 DAB2IP DACH1 DAP3 DARS1 DAXX DBN1 DBR1 DBT DCAF5 DCD DDB1 DDX1 DDX10 DDX17 DDX18 DDX20 DDX21 DDX23 DDX24 DDX27 DDX28 DDX31 DDX39B DDX3X DDX41 DDX46 DDX47 DDX49 DDX5 DDX50 DDX51 DDX52 DDX54 DDX55 DDX56 DDX6 DEK DEPDC1 DGCR8 DHX15 DHX16 DHX29 DHX30 DHX33 DHX36 DHX37 DHX40 DHX57 DHX9 DICER1 DIMT1 DIS3 DKC1 DLC1 DMAP1 DNAJA1 DNAJA2 DNAJA3 DNAJB6 DNAJC13 DNAJC16 DNAJC2 DNAJC21 DNAJC9 DNMT1 DNMT3A DPF2 DPM1 DRG1 DSC1 DSG1 DSG2 DSP DYNC2I1 EBNA1BP2 ECT2 EED EEF1A2 EEF1B2 EEF1G EEF2 EEFSEC EFTUD2 EHMT1 EIF2AK2 EIF2D EIF2S1 EIF2S2 EIF2S3 EIF3B EIF3D EIF3F EIF4A1 EIF4A3 EIF4B EIF4G1 EIF5A EIF5B EIF6 ELAVL1 ELOA ELOB ELOC EMD ENO1 EPRS1 ERAL1 ERCC3 ERCC6 ERH ESF1 ESRRB ETFA EWSR1 EXOSC1 EXOSC10 EXOSC2 EXOSC3 EXOSC4 EXOSC5 EXOSC6 EXOSC7 EXOSC8 EXOSC9 FAM120A FAM120B FAM91A1 FARS2 FARSA FAU FBL FBLL1 FEN1 FHOD1 FIP1L1 FKBP3 FLG2 FMR1 FRG1 FTSJ3 FUS FXR1 FXR2 G3BP1 G3BP2 GAPDH GAR1 GATAD2A GATAD2B GCC1 GEMIN2 GEMIN4 GEMIN5 GIGYF2 GKAP1 GLYR1 GML GNAT1 GNL2 GNL3 GNL3L GPATCH2 GPATCH4 GPKOW GPRASP2 GPX4 GRSF1 GRTP1 GRWD1 GSK3B GTF2F1 GTF2I GTF3C1 GTF3C2 GTF3C3 GTF3C4 GTF3C5 GTPBP1 GTPBP2 GTPBP4 GTPBP6 GTSE1 GUCY1B1 H1-0 H1-10 H1-2 H1-3 H1-4 H2AC14 H2AC20 H2AZ2 H2BC13 H2BC21 H3C15 H4C1 HACD3 HADHA HADHB HBS1L HCFC1 HDAC1 HDAC2 HDLBP HELLS HERC5 HJURP HK1 HLA-G HLTF HMMR HNRNPA0 HNRNPA1 HNRNPA2B1 HNRNPA3 HNRNPAB HNRNPC HNRNPD HNRNPF HNRNPH1 HNRNPH2 HNRNPK HNRNPL HNRNPLL HNRNPM HNRNPR HNRNPU HNRNPUL1 HNRNPUL2 HP1BP3 HRNR HS2ST1 HSP90AA1 HSP90AB1 HSP90B1 HSPA14 HSPA1B HSPA5 HSPA6 HSPA8 HSPA9 HSPD1 HUWE1 IARS1 IGF2BP1 IGF2BP2 IGF2BP3 IGHMBP2 IK ILF2 ILF3 IMP3 IMP4 IMPDH2 INO80 INTS3 IQGAP1 IQGAP3 IQSEC3 IRS4 ISCA1 ISG20L2 JPH1 JUP KCTD12 KDM1A KHDRBS1 KHSRP KIAA1328 KIF14 KIF18B KIF1A KIF1C KIF22 KIF23 KIF2A KIF2C KIF3C KIF4A KIFC1 KIN KLF12 KLF16 KLHDC4 KNOP1 KPNA1 KPNA2 KPNA6 KPNB1 KRI1 KRR1 KRT1 KRT10 KRT14 KRT16 KRT17 KRT2 KRT5 KRT6B KRT72 KRT78 KRT8 KRT9 LARP1 LARP4 LARP7 LBR LEO1 LGALS7 LGR6 LIG3 LLGL1 LLPH LMNB1 LOC102724594 LRPPRC LRRC30 LRRC41 LRRC47 LRRC59 LSG1 LSM3 LSM4 LTV1 LUC7L LUC7L2 LUC7L3 LUZP1 LYAR MAGED2 MAP4 MAP4K4 MAP7 MAP7D1 MAP7D2 MAP7D3 MARCKSL1 MARK2 MARK3 MARS1 MAST3 MATR3 MAZ MBNL1 MCCC1 MCCC2 MCM10 MCM2 MCM3 MCM4 MCM5 MCM6 MCM7 MDC1 MED1 METAP2 METTL13 METTL17 MFAP1 MFN2 MICU1 MID1 MIF MKI67 MLLT1 MOGS MORC2 MORF4L2 MOV10 MPG MPHOSPH10 MPHOSPH6 MPLKIP MRFAP1 MRM3 MRPL10 MRPL11 MRPL12 MRPL16 MRPL22 MRPL23 MRPL24 MRPL4 MRPL46 MRPL48 MRPL55 MRPL9 MRPS11 MRPS12 MRPS14 MRPS15 MRPS17 MRPS18B MRPS21 MRPS22 MRPS23 MRPS25 MRPS26 MRPS27 MRPS28 MRPS31 MRPS34 MRPS7 MRPS9 MRTO4 MSH2 MSH3 MSH6 MTA1 MTA2 MTDH MTF2 MTHFD1 MTHFD1L MTMR12 MTPAP MTREX MUC19 MYBBP1A MYEF2 MYO1E MYO6 NACA NAP1L1 NAT10 NCAPD3 NCAPG2 NCAPH2 NCBP1 NCKAP1 NCOA5 NEMF NET1 NFATC2IP NFXL1 NGDN NHP2 NHSL3 NIFK NIP7 NKRF NLN NLRC5 NME1 NME4 NMNAT1 NMT1 NOA1 NOB1 NOC2L NOC3L NOC4L NOL10 NOL6 NOL8 NOL9 NOLC1 NOM1 NONO NOP10 NOP14 NOP16 NOP2 NOP53 NOP56 NOP58 NOP9 NOSIP NPM1 NPM3 NRDE2 NSA2 NSD2 NSUN2 NSUN4 NSUN5 NTHL1 NTPCR NUCLEOLIN NUDT21 NUMA1 NUMB NUMBL NUP214 NUP88 NUP98 NUSAP1 NXF1 OBSL1 OR4K3 OR7D2 OTUD4 P3H1 PA2G4 PABPC1 PABPC4 PAF1 PAK1IP1 PARP1 PARP2 PARS2 PC PCBP1 PCBP2 PCCA PCCB PDCD11 PDS5B PELO PES1 PGAM5 PHB1 PHB2 PHF10 PHF6 PHF8 PHGDH PINX1 PIP5K1A PKN2 PKN3 PLK1 PLRG1 PNN PNO1 PNPLA6 POLDIP3 POLR1A POLR1B POLR1C POLR1E POLR1G POLR2A POLR2E POLR2H POLR3A POLR3B POLR3D POLR3E POLRMT POP1 POP4 POP7 PPAN PPFIA1 PPIL1 PPIL2 PPP1CA PPP1CB PPP1CC PPP1R10 PPP2R2A PRC1 PRDX1 PRKCI PRKDC PRKRA PRMT1 PRMT5 PRPF19 PRPF3 PRPF31 PRPF4 PRPF40A PRPF6 PRPF8 PRPS1 PRR14L PRRC2A PRRC2C PRSS1 PRSS3 PSIP1 PSMC1 PSMC2 PSMC4 PSMC5 PSMD1 PSMD11 PSMD2 PSMD6 PTBP1 PTCD3 PTDSS1 PTK2 PUF60 PUM3 PURA PWP1 PWP2 PYCR2 QARS1 QKI RACGAP1 RACK1 RAD21 RAE1 RAN RANBP2 RARS1 RBBP4 RBBP5 RBBP7 RBM10 RBM14 RBM15 RBM17 RBM19 RBM22 RBM25 RBM26 RBM27 RBM28 RBM34 RBM39 RBM4 RBM42 RBM5 RBMX RBX1 RCC1 RCC2 RCL1 RECQL REEP4 REPIN1 REXO4 RFC1 RFC2 RFC3 RFC4 RFC5 RIF1 RIOK1 RIOK2 RIOX2 RMP24 RMP64 RNF2 RNH1 RPAP3 RPF2 RPL10 RPL10A RPL11 RPL12 RPL13 RPL13A RPL14 RPL15 RPL17 RPL18 RPL18A RPL19 RPL21 RPL22 RPL22L1 RPL23 RPL23A RPL24 RPL26 RPL26L1 RPL27 RPL27A RPL28 RPL29 RPL3 RPL30 RPL31 RPL32 RPL34 RPL35 RPL35A RPL36 RPL36A RPL36AL RPL37A RPL38 RPL4 RPL5 RPL6 RPL7 RPL7A RPL7L1 RPL8 RPL9 RPLP0 RPLP1 RPLP2 RPN1 RPP14 RPP30 RPP38 RPP40 RPS10 RPS11 RPS12 RPS13 RPS14 RPS15 RPS15A RPS16 RPS17 RPS18 RPS19 RPS19BP1 RPS2 RPS20 RPS21 RPS23 RPS24 RPS25 RPS26 RPS27 RPS27A RPS27L RPS28 RPS29 RPS3 RPS3A RPS4X RPS5 RPS6 RPS7 RPS8 RPS9 RPSA RRBP1 RRP1 RRP12 RRP15 RRP1B RRP7A RRP8 RRS1 RSBN1 RSBN1L RSL1D1 RTCB RTRAF RUVBL1 RUVBL2 SAFB SARS2 SART1 SATB2 SBF1 SCAF4 SCML2 SDAD1 SEC61B SECISBP2 SELENOH SERBP1 SF1 SF3A1 SF3A3 SF3B1 SF3B2 SF3B3 SF3B4 SF3B5 SFPQ SGPL1 SHLD2 SHOC2 SHROOM3 SIN3A SKP1 SLBP SLC16A1 SLC25A1 SLC25A11 SLC25A3 SLC25A5 SLC25A6 SLIT2 SLTM SLX9 SMARCA4 SMARCA5 SMARCB1 SMARCC1 SMARCC2 SMARCD1 SMARCD2 SMARCE1 SMC1A SMC2 SMC3 SMC4 SMC6 SMCHD1 SMIM23 SMN1 SMNDC1 SMU1 SND1 SNRNP200 SNRNP40 SNRNP70 SNRPA SNRPA1 SNRPB2 SNRPC SNRPD1 SNRPD2 SNRPD3 SNRPE SNRPF SNRPN SNU13 SNW1 SP1 SPATS2 SPATS2L SPEN SPOUT1 SPTY2D1 SRBD1 SRCAP SRFBP1 SRP14 SRP68 SRP72 SRP9 SRPK1 SRPK2 SRPRA SRPRB SRRM1 SRSF1 SRSF11 SRSF2 SRSF3 SRSF5 SRSF6 SRSF7 SRSF9 SSB SSRP1 STAG2 STAU1 STAU2 STRAP STRBP SUDS3 SUGP2 SUPT16H SURF6 SYMPK SYNCRIP SYNE1 SYT16 TAF15 TAF1C TAF2 TAF6L TARBP2 TARDBP TARS2 TBC1D10B TBL2 TBL3 TCERG1 TCF25 TCOF1 TCP1 TECR TEFM TERF2 TERF2IP TFAM TFB1M THOC2 THOC3 THRAP3 THYN1 TJP1 TJP2 TMA16 TMEM33 TMEM63A TMPO TOE1 TOMM22 TOP1 TOP1MT TOP2A TOP3B TOX4 TP53 TP53BP1 TRIM25 TRIM26 TRIM28 TRIP12 TRIP4 TRIR TRMT112 TRMT1L TRMT2A TRUB1 TSLIG3A TSLIG3B TSPYL1 TSR1 TSR3 TTBK1 TTN TUBA1C TUBB TUBB2A TUBB4B TUFM TUT7 TXLNA TXN U2AF2 U2SURP UBTF UIMC1 UPF1 UPF2 UPF3B URB1 URB2 USO1 USP10 USP16 USP39 USP48 USP7 UTP14A UTP15 UTP18 UTP3 VPS72 WDR11 WDR12 WDR18 WDR3 WDR36 WDR43 WDR5 WDR55 WDR6 WDR76 WDR77 WDR82 WTAP XRCC1 XRCC5 XRCC6 XRN1 XRN2 YBX1 YBX3 YEATS2 YEATS4 YME1L1 YTHDC2 YTHDF1 YTHDF2 YWHAE YWHAQ YWHAZ ZBTB11 ZBTB33 ZC3H11A ZC3H15 ZC3H18 ZC3H4 ZC3H8 ZC3HAV1 ZFC3H1 ZFP91 ZFR ZGPAT ZNF207 ZNF22 ZNF24 ZNF281 ZNF326 ZNF346 ZNF48 ZNF512 ZNF574 ZNF593 ZNF598 ZNF622 ZNF629 ZNF638 ZNF768 ZNF771 ZNF787 ZNF91 ZNHIT6
Column: mmc12.xlsx-TOP1-Chromatin-Gene_name; mmc12.xlsx-TOP1-Chromatin-Gene_name_1; mmc12.xlsx-TOP1-Chromatin-Gene_name_2; mmc12.xlsx-TOP1-Soluble-Gene_name; mmc12.xlsx-TOP1-Soluble-Gene_name_1; and 1 more

Genes (792): AATF ABCF1 ABCF2 ACACA ACADM ACSBG1 ACTC1 ACTG1 ACTL6A ADAR ADH5 ADNP AIFM1 ANKHD1 ANKZF1 ANXA2 AP2A1 AP2A2 AP2B1 AP2M1 AP3D1 APOBEC3C ARF4 ARF5 ARHGEF2 ARID1A ARMCX3 ASCC3 ATAD3A ATAD3B ATP1A1 ATP2A2 ATP5F1A ATP5F1B ATP5F1C ATP5PO ATXN2L BAG2 BBX BCAS2 BCLAF1 BLMH BMS1 BOP1 BRIX1 BUB3 BUD13 BUD23 BYSL C1orf35 C8orf33 CAD CALML5 CAMSAP3 CANX CAPRIN1 CASP14 CBX3 CC2D1A CCDC137 CCDC59 CCDC86 CCNK CCT2 CCT3 CCT4 CCT5 CCT8 CDC16 CDC37 CDC5L CDC73 CDKN2A CEBPZ CEP170 CFL1 CHD3 CHD4 CHLSN CHTF18 CHTOP CKAP2 CKAP4 CKAP5 CLPB CLPX CLTC CMAS CNP COL1A1 COL1A2 COL3A1 COPA CPSF7 CPT1A CSDE1 CSNK1A1 CSNK1E CSNK2A1 CSTA CWF19L1 CYFIP2 DARS1 DBT DCD DDX1 DDX10 DDX17 DDX18 DDX21 DDX24 DDX27 DDX31 DDX39B DDX3X DDX41 DDX47 DDX49 DDX5 DDX50 DDX52 DDX54 DDX55 DDX56 DDX6 DEK DENR DHX15 DHX16 DHX29 DHX30 DHX36 DHX37 DHX57 DHX9 DIS3 DKC1 DLST DNAJA1 DNAJA2 DNAJC16 DNAJC21 DNAJC7 DNMT1 DPF2 DPM1 DSC1 DSG1 DSP EBNA1BP2 ECT2 EEF1A2 EEF1D EEF1G EEF2 EFTUD2 EIF2AK2 EIF2S2 EIF2S3 EIF3D EIF4A1 EIF4A3 EIF4B EIF4E EIF4G1 EIF5A EIF5B ELAVL1 ELOA ELOC EMD EPRS1 ERH ERLIN2 ESF1 ETFA EWSR1 EXOSC1 EXOSC10 EXOSC2 EXOSC3 EXOSC4 EXOSC6 EXOSC7 EXOSC8 EXOSC9 FABP5 FAF2 FAM120A FARSA FAU FBL FBLL1 FEN1 FLG FLG2 FMR1 FTSJ3 FUS FXR1 FXR2 G3BP1 G3BP2 GAPDH GARS1 GATAD2A GATAD2B GCC1 GEMIN4 GKAP1 GLYR1 GNAS GNL2 GNL3 GOLGA2 GPATCH4 GRWD1 GTF2I GTF3C1 GTF3C2 GTF3C3 GTF3C4 GTF3C5 GTPBP1 GTPBP4 GTPBP6 H1-0 H1-10 H1-2 H1-3 H1-4 H1-5 H2AC14 H2AC20 H2AC7 H2AZ2 H2BC13 H2BC21 H3-5 H4C1 HACD3 HADHA HADHB HAL HDAC1 HDAC2 HDLBP HELZ HERC5 HMGN2 HNRNPA0 HNRNPA1 HNRNPA2B1 HNRNPA3 HNRNPAB HNRNPC HNRNPD HNRNPF HNRNPH1 HNRNPK HNRNPL HNRNPLL HNRNPM HNRNPR HNRNPU HNRNPUL1 HP1BP3 HRNR HSP90AA1 HSP90AB1 HSP90B1 HSPA1B HSPA4 HSPA5 HSPA6 HSPA8 HSPA9 HSPD1 HSPH1 HUWE1 IDH2 IGF2BP1 IGF2BP3 IGHMBP2 IK ILF2 ILF3 IMMT IMPDH2 INO80 INTS3 IRS4 JUP KCTD12 KDM1A KHDRBS1 KIF1C KIF2A KIF2C KIF5B KNOP1 KPNA2 KPNB1 KPRP KRI1 KRIT1 KRT1 KRT14 KRT16 KRT17 KRT2 KRT27 KRT33B KRT5 KRT72 KRT75 KRT77 KRT78 KRT80 KRT9 KTN1 LARP1 LARP4 LARP7 LENG8 LGALS7 LMNB1 LOXHD1 LRPPRC LRRC47 LRRC59 LSG1 LSM14A LTV1 LUC7L LUC7L2 LUC7L3 LYAR MAGED1 MAGED2 MAGEE1 MAK MAP1B MAP4 MAP4K4 MAP7 MAP7D1 MAPK1 MARK2 MARK3 MATR3 MAZ MBD3 MCCC1 MCCC2 MCM2 MCM3 MCM3AP MCM4 MCM5 MCM7 MDC1 METAP2 MKI67 MORC1 MOV10 MPHOSPH10 MRM3 MRPL22 MRPS11 MRPS12 MRPS14 MRPS17 MRPS21 MRPS22 MRPS25 MRPS27 MRPS34 MRPS35 MRPS5 MRPS7 MRTO4 MTA1 MTA2 MTDH MTHFD1 MTREX MYBBP1A MYEF2 NACA NAP1L1 NAT10 NCAPG2 NCAPH2 NCCRP1 NCKAP1 NDUFS3 NEMF NGDN NIFK NIP7 NKRF NMNAT1 NMT1 NOB1 NOC2L NOL10 NOL6 NOL9 NOM1 NONO NOP16 NOP2 NOP53 NOP56 NOP58 NPM1 NPM3 NSA2 NSMCE3 NSUN2 NSUN4 NTPCR NUCLEOLIN NUDT21 NUMA1 NUP188 NUP214 NUSAP1 OASL OBSL1 PABPC1 PAICS PARP1 PC PCBP2 PCCA PCCB PCMT1 PDCD11 PDHA1 PDS5B PELO PELP1 PES1 PFKL PGAM5 PHB2 PHF6 PHF8 PKM PKP1 PLRG1 PNO1 POLR1A POLR1C POLR1G POLR2B POLR2E POLR2H POLRMT POP1 PPM1G PPP1CC PPP1R12C PRDX1 PRKCI PRKDC PRKRA PRMT5 PRPF19 PRPF40A PRPF8 PRPS1L1 PRR14L PRRC2A PRRC2C PRSS3 PSMA3 PSMB6 PSMC1 PSMC2 PSMC4 PSMC5 PSMC6 PSMD2 PTBP1 PTCD3 PUM3 PURA PURB PWP1 PWP2 RAB14 RACK1 RAD21 RAE1 RALY RAN RANGAP1 RBBP4 RBM14 RBM15 RBM19 RBM25 RBM26 RBM28 RBM34 RBM39 RBM4 RBMX RCC1 RCC2 RCL1 REXO4 RFC1 RFC2 RFC3 RFC4 RFC5 RICTOR RIF1 RIOX2 RNH1 RPF2 RPL10 RPL10A RPL11 RPL12 RPL13 RPL13A RPL14 RPL15 RPL17 RPL18 RPL18A RPL19 RPL21 RPL22 RPL22L1 RPL23 RPL23A RPL24 RPL26 RPL26L1 RPL27 RPL27A RPL28 RPL29 RPL3 RPL30 RPL31 RPL32 RPL34 RPL35 RPL35A RPL36 RPL36AL RPL37A RPL38 RPL4 RPL5 RPL6 RPL7 RPL7A RPL8 RPL9 RPLP0 RPLP1 RPLP2 RPP30 RPP40 RPS10 RPS11 RPS13 RPS14 RPS15 RPS15A RPS16 RPS17 RPS18 RPS19 RPS2 RPS20 RPS23 RPS24 RPS25 RPS26 RPS27 RPS27A RPS27L RPS29 RPS3 RPS3A RPS4X RPS5 RPS6 RPS7 RPS8 RPS9 RPSA RRBP1 RRP1 RRP12 RRP15 RRP1B RRP8 RRS1 RSBN1 RSBN1L RSL1D1 RTCB RTRAF RUVBL1 RUVBL2 RYR3 S100A9 SAMHD1 SARS2 SART1 SCAF11 SEC61B SERBP1 SERPINB12 SERPINH1 SF1 SF3B1 SF3B2 SF3B3 SF3B4 SFPQ SGPL1 SHROOM3 SLC25A1 SLC25A11 SLC25A13 SLC25A3 SLC25A5 SLC25A6 SLIRP SMARCA1 SMARCA4 SMARCC1 SMARCC2 SMARCD1 SMARCD2 SMARCE1 SMC1A SMC2 SMC3 SMC4 SMCHD1 SMNDC1 SNRNP200 SNRNP70 SNRPA SNRPA1 SNRPB2 SNRPD1 SNRPD2 SNRPD3 SNRPE SNRPF SNRPN SNU13 SNW1 SPATS2 SPATS2L SPOUT1 SPTBN1 SPTLC1 SRBD1 SRP14 SRP72 SRP9 SRPK1 SRPK2 SRPRA SRPRB SRRM1 SRRM2 SRRT SRSF1 SRSF2 SRSF3 SRSF5 SRSF6 SRSF7 SRSF9 STAU1 STAU2 STIP1 STK31 STOML2 STRAP SUGP2 SUMO4 SUPT16H SYNCRIP SYT9 TARDBP TBL2 TBL3 TCF25 TCOF1 TCP1 TGM1 TGM3 THOC2 THRAP3 TIMM50 TJP1 TJP2 TKT TMEM165 TMEM33 TMPO TOE1 TOMM22 TOP1 TOP2A TOP2B TP53BP1 TPI1 TPP1 TRA2B TRIM25 TRIM26 TRIM28 TRIM38 TRIP12 TRMT1L TRMT2A TSC2 TSLIG3A TSLIG3B TSR1 TTN TUBA1C TUBB TUBB2B TUBB4B TUBB6 TUFM TXN U2AF1 U2AF2 U2SURP UBTF UPF1 UPF3B USP10 USP9X UTP18 UTP23 VAPA VIM WDR11 WDR18 WDR3 WDR36 WDR37 WDR5 WDR6 WDR76 WDR82 XRCC5 XRCC6 XRN2 YBX1 YBX3 YTHDC1 YTHDC2 YTHDF2 YWHAE YWHAQ YWHAZ ZC3H11B ZC3H15 ZC3H18 ZC3HAV1 ZFP91 ZFR ZGPAT ZNF207 ZNF24 ZNF346 ZNF451 ZNF512 ZNF598 ZNF629 ZNF768
Column: mmc12.xlsx-TOP2A-Chromatin-Gene_name; mmc12.xlsx-TOP2A-Chromatin-Gene_name_1; mmc12.xlsx-TOP2A-Chromatin-Gene_name_2; mmc12.xlsx-TOP2A-Soluble-Gene_name; mmc12.xlsx-TOP2A-Soluble-Gene_name_1; and 1 more

Genes (1219): AAAS AAMP AASDHPPT AATF ABCD3 ABCF1 ABCF2 ABI1 ABT1 ACACA ACADM ACAT1 ACOT9 ACSBG1 ACTA1 ACTBL2 ACTG1 ACTL6A ADAR ADD1 ADRM1 AFG3L2 AGAP1 AGPS AHCYL1 AHSA1 AIFM1 AIMP1 AIMP2 AIP AK6 AKAP8 AKAP8L ALDH18A1 ALKBH5 ALYREF AMOT ANAPC1 ANKHD1 ANKRD1 ANKZF1 ANXA2 AP2A1 AP2A2 AP2B1 AP2M1 AP3D1 AP3S1 ARF4 ARHGEF2 ARIH1 ARL6IP4 ARRB2 ASB3 ASCC2 ASCC3 ATAD3A ATAD3B ATP1A1 ATP2A2 ATP5F1A ATP5F1B ATP5F1C ATP5F1D ATP5MK ATP5PO ATXN2L AURKA AURKB AZGP1 BABAM1 BAG2 BAG4 BAG5 BAZ1A BCAS2 BCKDHA BCKDK BLM BMS1 BOLA2 BOP1 BRIX1 BUB3 BYSL C1QBP C1orf35 C8orf33 CAAP1 CACYBP CAD CALM3 CALML5 CAMK2G CAND1 CAPN1 CAPRIN1 CAPZA1 CASP14 CBS CBX3 CBX6 CC2D1A CCAR2 CCDC137 CCDC146 CCDC47 CCDC59 CCDC8 CCDC86 CCNK CCNT1 CCT2 CCT3 CCT4 CCT8 CD2BP2 CDC37 CDC5L CDC7 CDC73 CDK4 CDK5RAP1 CDK9 CDKN2A CDSN CEBPZ CENPF CENPU CENPV CEP170 CEP55 CEP97 CFAP20 CFL1 CHD4 CHERP CHLSN CHTF18 CHTOP CKAP2 CKAP4 CKAP5 CLASP1 CLASP2 CLPB CLPP CLPX CLTC CLUH CMAS CNIH4 CNP COL1A1 COL1A2 COPA COPB1 COPB2 COPE COPS4 COXFA4 CPS1 CPSF1 CPSF6 CPSF7 CPT1A CSDE1 CSNK1A1 CSNK1E CSNK2A3 CSRP2 CSTA CSTB CTCFL CTPS1 CTR9 CUL5 CWF19L1 CYFIP1 CYFIP2 DAP3 DARS1 DBN1 DBT DCAF13 DCD DCTPP1 DDB1 DDX1 DDX10 DDX17 DDX18 DDX20 DDX21 DDX23 DDX24 DDX27 DDX28 DDX31 DDX39B DDX3X DDX41 DDX46 DDX47 DDX49 DDX5 DDX50 DDX51 DDX52 DDX54 DDX55 DDX56 DDX6 DENR DGKE DHX15 DHX16 DHX29 DHX30 DHX33 DHX36 DHX37 DHX57 DHX9 DICER1 DIMT1 DIS3 DKC1 DLD DLST DMD DNAH6 DNAJA1 DNAJA2 DNAJA3 DNAJB12 DNAJB6 DNAJC13 DNAJC2 DNAJC7 DNAJC9 DNMT1 DNTTIP2 DOCK7 DPM1 DRG1 DSC1 DSG1 DSP DSTN EBNA1BP2 ECT2 EEF1A1 EEF1B2 EEF1D EEF1E1 EEF1G EEF2 EEFSEC EFTUD2 EGLN1 EHMT1 EIF2AK2 EIF2D EIF2S1 EIF2S2 EIF2S3 EIF3A EIF3B EIF3D EIF3E EIF3F EIF3G EIF3I EIF4A1 EIF4A3 EIF4B EIF4E EIF4G1 EIF5A EIF5B EIF6 ELAVL1 ELOA ELOB ELOC ELP1 EMD ENO1 EPRS1 ERAL1 ERH ERLIN2 ESF1 ESPL1 ESS2 ETFA EWSR1 EXOC3L4 EXOSC1 EXOSC10 EXOSC2 EXOSC3 EXOSC4 EXOSC6 EXOSC7 EXOSC8 EXOSC9 FABP5 FAF2 FAM120A FAM120B FAM193B FAR1 FARSA FASN FAU FBL FBLL1 FCRL3 FEN1 FIP1L1 FKBP5 FKBP8 FLG FLG2 FLII FLNC FMR1 FRG1 FTH1 FTSJ3 FUBP3 FUS FXR1 FXR2 G3BP2 GAPDH GAR1 GARS1 GATAD2B GEMIN4 GEMIN5 GEMIN7 GFPT1 GIGYF2 GKAP1 GLYR1 GMPS GNAS GNL2 GNL3 GNL3L GOLGA2 GPATCH4 GPRASP2 GPX1 GRSF1 GRWD1 GSK3B GTF2F1 GTF2I GTF3C1 GTF3C2 GTF3C3 GTF3C4 GTF3C5 GTPBP1 GTPBP4 GTSE1 H1-0 H1-10 H1-2 H1-3 H1-4 H2AC14 H2AC20 H2AZ1 H2BC13 H2BC21 H3-5 H4C1 HACD3 HADHA HADHB HAT1 HAUS7 HBS1L HCFC1 HDAC1 HDAC6 HDDC2 HDHD5 HDLBP HECTD1 HELLS HERC5 HEXIM1 HIGD1A HLTF HNRNPA0 HNRNPA1 HNRNPA2B1 HNRNPA3 HNRNPAB HNRNPC HNRNPD HNRNPF HNRNPH1 HNRNPK HNRNPL HNRNPLL HNRNPM HNRNPR HNRNPU HNRNPUL1 HOXA5 HP1BP3 HRNR HSD17B10 HSP90AA1 HSP90AB1 HSPA14 HSPA1B HSPA2 HSPA4L HSPA5 HSPA6 HSPA8 HSPA9 HSPB1 HSPD1 HSPH1 HUWE1 IARS1 IBA57 IDH2 IFT74 IGF2BP1 IGF2BP3 IGHMBP2 IK IKBIP ILF2 ILF3 IMP4 IMPDH2 INO80C INTS3 IPO4 IPO5 IPO7 IQGAP1 IRS4 ISYNA1 JCHAIN JUP KARS1 KCTD12 KDM1A KHDRBS1 KHSRP KIF18A KIF1A KIF23 KIF2A KIF2C KIF3A KIF5C KIFC1 KNOP1 KPNA1 KPNA2 KPNB1 KRI1 KRR1 KRT1 KRT10 KRT16 KRT18 KRT2 KRT23 KRT4 KRT5 KRT6A KRT6B KRT6C KRT72 KRT77 KRT78 KRT8 KRT9 LACRT LARP1 LARP4 LARP7 LARS1 LAS1L LBR LCN1 LDHA LDHAL6B LDHB LEO1 LIG3 LIN7C LLGL1 LLPH LOC102724594 LRP2 LRPPRC LRRC41 LRRC47 LRRC59 LSG1 LTF LTV1 LUC7L LUC7L2 LUC7L3 LUZP1 LYAR LYZ MACF1 MAGEB2 MAGED1 MAGED2 MAGED4 MAIP1 MAK MAP1S MAP2K3 MAP4 MAP4K4 MAP7 MAP7D1 MAP7D2 MAP7D3 MAPK1 MAPK3 MARCKSL1 MARF1 MARK2 MARK3 MARS1 MAT2A MATR3 MAZ MCM10 MCM3 MCM4 MCM5 MCM6 MCM7 MCMBP METAP2 METTL13 MFAP1 MID1 MKI67 MLF2 MMS19 MOV10 MPG MPHOSPH10 MPHOSPH6 MRM3 MRPL11 MRPL12 MRPL22 MRPL23 MRPL24 MRPL37 MRPL49 MRPL53 MRPS12 MRPS14 MRPS2 MRPS21 MRPS22 MRPS23 MRPS24 MRPS25 MRPS26 MRPS27 MRPS31 MRPS34 MRPS35 MRPS7 MRTO4 MSH2 MSH6 MTA1 MTA2 MTDH MTHFD1L MTHFD2 MTPAP MTPN MTR MTREX MYBBP1A MYH10 MYH9 MYL6 MYO9B NACA NAP1L1 NAP1L4 NAT10 NCAPD3 NCAPG NCAPG2 NCAPH2 NCCRP1 NCKAP1 NDUFS3 NEMF NFX1 NFXL1 NGDN NHP2 NIFK NIP7 NKRF NLRC5 NMD3 NME1 NMT1 NOB1 NOC2L NOC3L NOC4L NOL10 NOL11 NOL6 NOL9 NOLC1 NOM1 NONO NOP16 NOP2 NOP53 NOP56 NOP58 NOP9 NOSIP NPEPPS NPM1 NPM3 NSA2 NSMCE4A NSUN2 NSUN5 NTPCR NUCLEOLIN NUDC NUDT21 NUFIP1 NUMB NUP107 NUP133 NUP155 NUP188 NUSAP1 NWD1 NXF1 OBSCN OBSL1 OGT OLA1 OPTC OSGEP OTUB1 OTUD4 PABPC1 PAF1 PAICS PAK1IP1 PARP1 PBRM1 PC PCBP1 PCBP2 PCMT1 PCNA PDCD11 PDHB PDS5A PELO PES1 PFAS PFDN2 PGAM5 PGRMC1 PGRMC2 PHB2 PHF10 PHF6 PHF8 PHGDH PI4KA PIAS2 PIK3R4 PINX1 PIP5K1A PJA2 PKM PKN2 PKN3 PKP2 PLRG1 PNMA8A PNO1 PNPLA6 POLD1 POLDIP3 POLE POLE4 POLR1A POLR1B POLR1C POLR1E POLR1G POLR2A POLR2B POLR2C POLR2E POLR2H POLRMT POP1 POP4 POP7 PPAN PPFIA1 PPM1G PPP1CB PPP1CC PPP1R10 PPP1R12C PPP2CA PPP2R1A PPP2R2A PPP6C PPP6R3 PRDX1 PRDX2 PRDX3 PRDX4 PRKAR2A PRKCI PRKDC PRKRA PRMT1 PRMT5 PRPF19 PRPF3 PRPF31 PRPF4 PRPF40A PRPF6 PRPF8 PRPS1 PRRC2A PRRC2B PRRC2C PRSS1 PRSS3 PSMA1 PSMA2 PSMA3 PSMA5 PSMA6 PSMA7 PSMB5 PSMB6 PSMC1 PSMC2 PSMC3 PSMC4 PSMC5 PSMC6 PSMD1 PSMD11 PSMD2 PSMD3 PSMD4 PSMD6 PSMD7 PTBP1 PTCD3 PTDSS1 PTGES3 PTOV1 PTRH2 PUF60 PUM3 PURA PURB PWP1 PWP2 PYCR3 QARS1 RAB21 RAB5C RABGGTB RACGAP1 RACK1 RAD21 RAE1 RAN RANGAP1 RARS1 RBBP4 RBBP7 RBM14 RBM15 RBM17 RBM19 RBM25 RBM26 RBM28 RBM34 RBM39 RBM4 RBM6 RBMS1 RBMX RCC1 RCC2 RCL1 RCN2 REPIN1 REXO4 RFC1 RFC2 RFC3 RFC4 RFC5 RIOK1 RIOK2 RIOX2 RNF138 RNF2 RNF5 RNH1 RPAP3 RPF2 RPIA RPL10 RPL10A RPL11 RPL12 RPL13 RPL13A RPL14 RPL15 RPL17 RPL18 RPL18A RPL19 RPL21 RPL22 RPL22L1 RPL23 RPL23A RPL24 RPL26 RPL26L1 RPL27 RPL27A RPL28 RPL29 RPL3 RPL30 RPL31 RPL32 RPL34 RPL35 RPL35A RPL36 RPL36A RPL36AL RPL37A RPL38 RPL4 RPL5 RPL6 RPL7 RPL7A RPL7L1 RPL8 RPL9 RPLP0 RPLP1 RPLP2 RPN1 RPP30 RPP38 RPP40 RPS10 RPS11 RPS13 RPS14 RPS15 RPS15A RPS16 RPS17 RPS18 RPS19 RPS19BP1 RPS2 RPS20 RPS23 RPS24 RPS25 RPS26 RPS27 RPS27A RPS27L RPS29 RPS3 RPS3A RPS4X RPS5 RPS6 RPS7 RPS8 RPS9 RPSA RRBP1 RRP1 RRP12 RRP15 RRP1B RRP7A RRP8 RRP9 RSBN1 RSL1D1 RTCB RTKN RTRAF RUVBL1 RUVBL2 RYR2 S100A8 S100A9 SAMHD1 SARS2 SART1 SBF1 SCAF4 SDHA SEC61B SECISBP2 SENP2 SERBP1 SERPINB12 SERPINH1 SETDB1 SF1 SF3A1 SF3B1 SF3B2 SF3B3 SF3B4 SGPL1 SHANK3 SHOC2 SHROOM3 SIMC1 SIN3A SKIC8 SKP1 SLBP SLC16A1 SLC25A1 SLC25A10 SLC25A11 SLC25A13 SLC25A3 SLC25A4 SLC25A5 SLC25A6 SLIRP SLIT2 SLK SLTM SMARCA4 SMARCA5 SMARCC1 SMARCD1 SMC1A SMC2 SMC3 SMC4 SMC6 SMCHD1 SMNDC1 SMU1 SND1 SNRNP200 SNRNP40 SNRNP70 SNRPA SNRPA1 SNRPB2 SNRPD1 SNRPD2 SNRPD3 SNRPE SNRPF SNRPN SNU13 SNW1 SNX1 SPATS2 SPATS2L SPEN SPOUT1 SPTAN1 SPTBN1 SQSTM1 SRBD1 SRP14 SRP68 SRP72 SRP9 SRPK1 SRPK2 SRPRA SRPRB SRRM1 SRSF1 SRSF2 SRSF3 SRSF4 SRSF5 SRSF6 SRSF7 SRSF9 SSB SSRP1 STAM2 STAU1 STAU2 STEEP1 STIP1 STOML2 STRAP STRBP STUB1 SUGP2 SUMO2 SUPT16H SUPT7L SYNCRIP SYT9 TAF10 TAF6 TAF6L TAF8 TANGO6 TARBP2 TARDBP TARS2 TBC1D10B TBCB TBL2 TBL3 TCF25 TCOF1 TCP1 TDP2 TECR TERF2 TERF2IP TFAM TFB1M TFIP11 TGM7 THOC2 THUMPD3 TIMM23B TIMM50 TJP1 TJP2 TMA16 TMEM132A TMEM165 TMEM33 TMPO TMPRSS9 TOE1 TOMM22 TOP1 TOP2A TOP2B TP53 TPM3 TPX2 TRAFD1 TRIM25 TRIM28 TRIM32 TRIM38 TRIP12 TRIP13 TRIR TRMT112 TRMT1L TRMT2A TRMT6 TRO TSLIG3A TSLIG3B TSR1 TSR3 TSSK3 TTN TUBA1B TUBA1C TUBAL3 TUBB TUBB2A TUBB2B TUBB3 TUBB4A TUBB4B TUBB6 TUFM TUT7 TXLNA TXN U2AF2 U2SURP UBA1 UBAP2L UBE3A UBTF UBXN1 UPF1 UPF2 UPF3B URB1 URB2 USP10 USP11 USP16 USP32 USP7 USP9X UTP14A UTP15 UTP18 UTP20 UTP3 VAPA VARS1 VBP1 VDAC2 VIM VPS16 VRK2 WDR11 WDR12 WDR18 WDR3 WDR36 WDR46 WDR5 WDR55 WDR6 WDR62 WDR77 WDR82 XPO1 XPOT XRCC5 XRCC6 XRN1 XRN2 YBX1 YBX3 YTHDC1 YTHDC2 YTHDF1 YTHDF2 YWHAE YWHAG YWHAQ YWHAZ ZBTB11 ZC3H11A ZC3H15 ZC3H18 ZC3HAV1 ZCCHC8 ZFC3H1 ZFP91 ZFR ZGPAT ZNF207 ZNF24 ZNF281 ZNF318 ZNF326 ZNF451 ZNF512 ZNF574 ZNF598 ZNF622 ZNF629 ZNF638 ZNF768 ZNHIT6 ZRANB2 ZW10
Column: mmc12.xlsx-TOP2B-Chromatin-Gene_name; mmc12.xlsx-TOP2B-Chromatin-Gene_name_1; mmc12.xlsx-TOP2B-Chromatin-Gene_name_2; mmc12.xlsx-TOP2B-Soluble-Gene_name; mmc12.xlsx-TOP2B-Soluble-Gene_name_1; and 1 more

Paper: PMC12603752 (part 7 of 8)
